Paper: PMC2848697
Source: Rummagene, which extracts columns of genes from supplementary tables. Genes are given as human symbols even where the study used another organism, and not in the table's order.

Column: nihms167829.nxml--Antigen
Caption: chromogen. Immunohistochemistry for other markers was performed as previously described35 using antibodies shown in **Table 1**  Antibodies Used in Immunophenotypic AnalysesALKBetaF1BOB1CD2CD3CD4CD5CD7CD8CD15CD19CD20CD22CD30CD43CD45CD56CD79aClusterinEMAGranzyme BOCT2PAX5TIA-1
Genes (16): PTPRC CD19 CD22 NCAM1 CD4 FUT4 CD7 PAX5 POU2AF1 TIA1 TNFRSF8 ALK CD5 CD8A CD2 SPN
